Paper: PMC10629478
Gene lists read by software from the paper's tables and supplementary files (Rummagene). Names were converted to human gene symbols, whatever the organism studied; row order is not kept.

Column: pr3c00259_si_002.xlsx-S9-gene_id
Genes (103): A2M, AFP, AGRN, AGT, AHSG, ALB, AMBN, AMBP, APOA1, APOA2, APOB, APOC1, APOC3, APOH, ASGR2, ATP6V1D, B4GAT1, BHMT, C5, CALR, CALU, CANT1, CCN2, CHID1, CLU, COA4, COCH, COL12A1, COL14A1, COL18A1, COL26A1, COL5A2, CRTAP, CST3, CTSH, DHCR7, DNAJB9, EFEMP1, EMILIN2, EPCAM, F10, FAM3C, FBLN1, FBN2, GALNT2, GC, GLA, GOLM1, HEXA, HP, IFI30, IGF2, ITGA5, LAMB1, LAMC1, LOX, LTBP1, MAN2A1, MBL2, MEP1A, MFAP2, MGAT2, MINPP1, NAGPA, NBL1, NUCB1, NUCB2, OS9, P4HB, PLG, PLOD2, PLOD3, PLTP, PPIC, PRAP1, PSAP, PYCR2, RBP4, RCN1, RPL19, SALL3, SDF2L1, SDF4, SEMA3D, SERPINA1, SERPINE1, SERPINF1, SERPINF2, SERPINH1, SIL1, SLC2A1, SLC38A10, SPINK1, SPP1, ST3GAL6, STX3, SURF4, TGFBI, THBS4, TNXB, TPST1, VIM, XRCC1

Column: pr3c00259_si_002.xlsx-S10-gene_names_primary
Genes (64): AFP, AGRN, AGT, AHSG, ALB, AMBP, AMELX, APOA1, APOA2, APOB, APOC1, APOC3, APOH, BMP8A, CALU, CHID1, CLU, COCH, COL12A1, COL14A1, COL18A1, COL26A1, COL5A2, CRTAP, CST3, CTSH, DHH, DNAJB9, DSPP, EFEMP1, EPO, F10, FAM3C, FBLN1, GC, GLA, GRN, HP, IGF2, IHH, INS, LAMB1, LAMC1, LOX, MBL2, MINPP1, NUCB1, NUCB2, OS9, PCSK9, PLG, PLOD2, PSAP, RBP4, SDF4, SEMA3D, SERPINA1, SERPINF1, SERPINF2, SFRP1, SHH, SIL1, SPINK1, THBS4

Column: pr3c00259_si_002.xlsx-S11-gene_id
Genes (86): A2M, AFP, AGRN, AGT, AHSG, ALB, AMBN, AMBP, AMELX, APOA1, APOA2, APOB, APOC1, APOC3, APOH, BMP8A, C5, CALR, CALU, CHID1, CLU, COCH, COL12A1, COL14A1, COL18A1, COL26A1, COL5A2, CRTAP, CST3, CTSH, DHH, DNAJB9, DSPP, EFEMP1, EMILIN2, EPO, F10, FAM3C, FBLN1, FBN2, GC, GLA, GRN, HEXA, HP, IFI30, IGF2, IHH, INS, LAMB1, LAMC1, LOX, LTBP1, MBL2, MFAP2, MINPP1, NBL1, NUCB1, NUCB2, OS9, P4HB, PCSK9, PLG, PLOD2, PLOD3, PLTP, PRAP1, PSAP, RBP4, RCN1, SDF2L1, SDF4, SEMA3D, SERPINA1, SERPINE1, SERPINF1, SERPINF2, SERPINH1, SFRP1, SHH, SIL1, SPINK1, SPP1, TGFBI, THBS4, TNXB

Column: pr3c00259_si_002.xlsx-S12-gene_id
Genes (1804): A1BG, A2M, A2ML1, AADACL2, ABHD15, ABHD18, ABI3BP, ACAN, ACHE, ACP3, ACP5, ACP7, ACR, ACRBP, ACRV1, ACTR3C, ADA2, ADAMDEC1, ADAMTS1, ADAMTS10, ADAMTS12, ADAMTS13, ADAMTS14, ADAMTS15, ADAMTS16, ADAMTS17, ADAMTS18, ADAMTS19, ADAMTS2, ADAMTS20, ADAMTS3, ADAMTS4, ADAMTS5, ADAMTS6, ADAMTS7, ADAMTS8, ADAMTS9, ADAMTSL1, ADAMTSL2, ADAMTSL3, ADAMTSL4, ADAMTSL5, ADCK1, ADCYAP1, ADIPOQ, ADM, ADM2, ADM5, ADPGK, AEBP1, AFM, AFP, AGA, AGR2, AGR3, AGRN, AGRP, AGT, AHSG, ALB, ALKAL1, ALKAL2, ALPG, ALPI, ALPL, AMBN, AMBP, AMELX, AMELY, AMH, AMTN, AMY1A, AMY1B, AMY1C, AMY2A, AMY2B, ANG, ANGPT1, ANGPT2, ANGPT4, ANGPTL1, ANGPTL2, ANGPTL3, ANGPTL4, ANGPTL5, ANGPTL6, ANGPTL7, ANGPTL8, ANOS1, AOAH, AOC1, AOC2, APCS, APELA, APLN, APOA1, APOA2, APOA4, APOA5, APOB, APOC1, APOC2, APOC3, APOC4, APOD, APOE, APOF, APOH, APOL1, APOL4, APOM, ARB2A, ARHGAP36, ARSA, ARSB, ARSD, ARSF, ARSG, ARSI, ARSJ, ARSK, ARSL, ART1, ART3, ART4, ART5, ARTN, ASAH1, ASIP, ASPN, ASTL, AVP, AZGP1, AZU1, B2M, BAGE, BAGE3, BAGE4, BAGE5, BCAN, BCHE, BDNF, BGLAP, BGN, BLTP2, BMP1, BMP10, BMP15, BMP2, BMP3, BMP4, BMP5, BMP6, BMP7, BMP8A, BMP8B, BMPER, BPHL, BPI, BPIFA1, BPIFA2, BPIFA3, BPIFB1, BPIFB2, BPIFB3, BPIFB4, BPIFB6, BPIFC, BRINP1, BRINP2, BRINP3, BSPH1, BST1, BTBD17, BTBD6, BTD, C14orf93, C15orf61, C16orf89, C17orf58, C17orf67, C18orf54, C1QA, C1QB, C1QC, C1QL1, C1QL2, C1QL3, C1QL4, C1QTNF1, C1QTNF12, C1QTNF2, C1QTNF3, C1QTNF4, C1QTNF5, C1QTNF6, C1QTNF7, C1QTNF8, C1QTNF9, C1QTNF9B, C1R, C1RL, C1S, C1orf54, C1orf56, C2, C20orf204, C2orf66, C3, C3orf85, C4A, C4BPA, C4BPB, C5, C5orf46, C6, C6orf120, C6orf15, C6orf58, C7, C8A, C8B, C8G, CA11, CA4, CA6, CALCA, CALCB, CALR, CALR3, CALU, CAMP, CARTPT, CASQ1, CASQ2, CBLIF, CBLN1, CBLN2, CBLN3, CBLN4, CCBE1, CCDC126, CCDC134, CCDC194, CCDC3, CCDC80, CCER2, CCK, CCL1, CCL11, CCL13, CCL14, CCL15, CCL16, CCL17, CCL18, CCL19, CCL2, CCL20, CCL21, CCL22, CCL23, CCL24, CCL25, CCL26, CCL27, CCL28, CCL3, CCL4, CCL5, CCL7, CCL8, CCN1, CCN2, CCN3, CCN4, CCN5, CCN6, CD109, CD14, CD160, CD177, CD24, CD48, CD52, CD55, CD59, CD5L, CDCP2, CDH13, CDNF, CDSN, CEACAM16, CEACAM18, CEACAM5, CEACAM6, CEACAM7, CEACAM8, CEL, CELA1, CELA2A, CELA2B, CELA3A, CELA3B, CEMIP, CER1, CERCAM, CES1, CES2, CES3, CES4A, CES5A, CETP, CFB, CFC1, CFC1B, CFD, CFH, CFHR1, CFHR2, CFHR3, CFHR4, CFHR5, CFI, CFP, CGA, CGB1, CGB2, CGB7, CGREF1, CHAD, CHADL, CHGA, CHGB, CHI3L1, CHI3L2, CHIA, CHID1, CHIT1, CHRD, CHRDL1, CHRDL2, CILP, CILP2, CLCA1, CLCF1, CLEC11A, CLEC18A, CLEC18B, CLEC18C, CLEC19A, CLEC20A, CLEC3A, CLEC3B, CLPS, CLPSL1, CLPSL2, CLU, CLUL1, CMA1, CNDP1, CNPY2, CNPY3, CNPY4, CNTFR, CNTN1, CNTN2, CNTN3, CNTN4, CNTN5, CNTN6, COCH, COL10A1, COL11A1, COL11A2, COL12A1, COL14A1, COL15A1, COL16A1, COL18A1, COL19A1, COL1A1, COL1A2, COL20A1, COL21A1, COL22A1, COL24A1, COL26A1, COL27A1, COL28A1, COL2A1, COL3A1, COL4A1, COL4A2, COL4A3, COL4A4, COL4A5, COL4A6, COL5A1, COL5A2, COL5A3, COL6A1, COL6A2, COL6A3, COL6A5, COL6A6, COL7A1, COL8A1, COL8A2, COL9A1, COL9A2, COL9A3, COLEC10, COLEC11, COLGALT1, COLGALT2, COLQ, COMP, CORT, CP, CPA1, CPA2, CPA3, CPA4, CPA5, CPA6, CPAMD8, CPB1, CPB2, CPE, CPED1, CPM, CPN1, CPN2, CPO, CPQ, CPVL, CPXM1, CPXM2, CPZ, CR1L, CREG1, CREG2, CRELD2, CRH, CRHBP, CRIPTO, CRISP1, CRISP2, CRISP3, CRISPLD1, CRISPLD2, CRLF1, CRP, CRTAC1, CRTAP, CSAG1, CSF2, CSF3, CSH1, CSH2, CSHL1, CSN1S1, CSN2, CSN3, CST1, CST11, CST2, CST3, CST4, CST5, CST6, CST7, CST8, CST9, CST9L, CSTL1, CTBS, CTHRC1, CTRB1, CTRB2, CTRC, CTRL, CTSA, CTSB, CTSC, CTSD, CTSE, CTSF, CTSG, CTSH, CTSK, CTSL, CTSO, CTSS, CTSV, CTSW, CTSZ, CUBN, CUTA, CXCL1, CXCL10, CXCL11, CXCL12, CXCL13, CXCL14, CXCL17, CXCL2, CXCL3, CXCL5, CXCL6, CXCL8, CXCL9, CYB5D2, CYP2C18, CYP2R1, CYP2W1, CYTL1, DAND5, DCN, DDRGK1, DEFA3, DEFA4, DEFA5, DEFA6, DEFB1, DEFB108B, DEFB109B, DEFB110, DEFB113, DEFB114, DEFB115, DEFB116, DEFB118, DEFB119, DEFB121, DEFB123, DEFB124, DEFB125, DEFB126, DEFB127, DEFB128, DEFB129, DEFB130A, DEFB130B, DEFB131A, DEFB131B, DEFB132, DEFB134, DEFB135, DEFB136, DHH, DHRS11, DHRS13, DHRS4L2, DHRS7, DHRS7C, DHRS9, DIPK2A, DIPK2B, DKK1, DKK2, DKK3, DKK4, DKKL1, DMBT1, DMKN, DMP1, DNAJB11, DNAJB9, DNAJC10, DNAJC3, DNASE1, DNASE1L1, DNASE1L2, DNASE1L3, DNASE2, DNASE2B, DPEP1, DPEP2, DPEP3, DPP7, DPT, DRAXIN, DSPP, EBI3, ECM1, ECM2, ECRG4, EDDM13, EDDM3A, EDDM3B, EDEM2, EDEM3, EDIL3, EDN1, EDN2, EDN3, EFEMP1, EFEMP2, EFNA1, EFNA2, EFNA3, EFNA4, EFNA5, EGFL6, EGFL7, EGFL8, EGFLAM, ELANE, ELN, ELSPBP1, EMID1, EMILIN1, EMILIN2, EMILIN3, ENAM, ENDOD1, ENDOU, ENHO, ENPP2, ENPP6, ENTPD5, EOGT, EPCIP, EPDR1, EPO, EPPIN, EPX, EPYC, ERFE, ERLEC1, ERO1A, ERO1B, ERP27, ERP29, ERP44, ERV3-1, ERVH48-1, ESM1, EYS, F10, F11, F12, F13B, F2, F5, F7, F8, F9, FAM180A, FAM180B, FAM20A, FAM237B, FAM24A, FAM24B, FAM3A, FAM3B, FAM3C, FAM3D, FBLN1, FBLN2, FBLN5, FBLN7, FBN1, FBN2, FBN3, FCGBP, FCGR3B, FCN1, FCN2, FCN3, FCRLA, FCRLB, FDCSP, FETUB, FGA, FGB, FGF10, FGF17, FGF18, FGF19, FGF21, FGF22, FGF23, FGF3, FGF4, FGF5, FGF6, FGF7, FGF8, FGFBP1, FGFBP2, FGFBP3, FGG, FGL1, FGL2, FIBIN, FJX1, FKBP10, FKBP14, FKBP2, FKBP7, FKBP9, FMOD, FN1, FNDC1, FNDC7, FOLR1, FOLR2, FOLR3, FOXRED2, FREM1, FREM3, FREY1, FRZB, FSHB, FST, FSTL1, FSTL3, FSTL4, FSTL5, FTCDNL1, FUCA1, FUCA2, GAA, GAL, GALC, GALNS, GALP, GANAB, GAS1, GAS6, GASK1A, GAST, GATD1, GBA1, GC, GCG, GDF1, GDF10, GDF11, GDF15, GDF2, GDF3, GDF5, GDF6, GDF7, GDF9, GDNF, GFOD1, GFOD2, GFRA1, GFRA2, GFRA3, GFRA4, GGH, GH1, GH2, GHDC, GHRH, GHRL, GIP, GKN1, GKN2, GLA, GLB1, GLB1L, GLB1L2, GLIPR1L1, GLT1D1, GM2A, GML, GNAS, GNLY, GNPTG, GNRH1, GNRH2, GNS, GP2, GPC1, GPC2, GPC3, GPC4, GPC5, GPC6, GPHA2, GPHB5, GPIHBP1, GPLD1, GPR15LG, GPX3, GPX5, GPX6, GPX7, GREM1, GREM2, GRN, GRP, GSN, GUCA2A, GUCA2B, GUSB, GZMA, GZMB, GZMH, GZMK, GZMM, H6PD, HABP2, HAMP, HAPLN2, HAPLN3, HAPLN4, HCRT, HDHD5, HEXA, HEXB, HGF, HGFAC, HHIP, HHIPL1, HHIPL2, HHLA1, HJV, HMCN1, HMCN2, HMSD, HP, HPR, HPSE, HPSE2, HPX, HRC, HRG, HS3ST1, HSD11B1L, HSD17B11, HSD17B13, HSD17B6, HSP90B1, HSPA13, HSPA5, HSPG2, HTN1, HTN3, HTRA1, HTRA3, HTRA4, HYAL1, HYAL2, HYAL3, HYOU1, IAPP, IBSP, IDS, IDUA, IFI30, IFNA10, IFNA14, IFNA16, IFNA17, IFNA2, IFNA21, IFNA4, IFNA5, IFNA6, IFNA7, IFNA8, IFNB1, IFNE, IFNG, IFNK, IFNL1, IFNL2, IFNL3, IFNL4, IFNW1, IGF1, IGF2, IGFALS, IGFBP1, IGFBP2, IGFBP3, IGFBP4, IGFBP5, IGFBP6, IGFBP7, IGFBPL1, IGFL1, IGFL2, IGFL3, IGFL4, IGIP, IGLL1, IGLL5, IGLON5, IGSF10, IGSF21, IHH, IL10, IL11, IL12A, IL12B, IL13, IL15, IL17A, IL17B, IL17C, IL17D, IL17F, IL18BP, IL19, IL1RN, IL2, IL20, IL21, IL22, IL22RA2, IL23A, IL24, IL25, IL26, IL27, IL3, IL31, IL32, IL34, IL4, IL40, IL4I1, IL5, IL6, IL7, IL9, IMPG1, INHA, INHBA, INHBB, INHBC, INHBE, INS, INSL3, INSL4, INSL5, INSL6, ISLR, ISM1, ISM2, ITGBL1, ITIH1, ITIH2, ITIH3, ITIH4, ITIH5, ITIH6, ITLN1, ITLN2, IZUMO1R, IZUMO4, JCHAIN, JMJD8, KAZALD1, KCP, KERA, KISS1, KLHL11, KLK1, KLK10, KLK11, KLK12, KLK13, KLK14, KLK15, KLK2, KLK3, KLK4, KLK5, KLK6, KLK7, KLK8, KLK9, KLKB1, KNG1, KRTDAP, LACRT, LAIR2, LALBA, LAMA1, LAMA2, LAMA3, LAMA4, LAMA5, LAMB1, LAMB2, LAMB3, LAMB4, LAMC1, LAMC2, LAMC3, LBP, LCAT, LCN1, LCN10, LCN12, LCN15, LCN2, LCN6, LCN8, LCN9, LEAP2, LECT2, LEFTY1, LEFTY2, LEP, LGALS3BP, LGI1, LGI2, LGI3, LGI4, LGMN, LHB, LIF, LILRA3, LIPA, LIPC, LIPF, LIPG, LIPH, LIPI, LIPK, LIPM, LIPN, LOC102723407, LOC102724971, LOX, LOXL1, LOXL2, LOXL3, LOXL4, LPA, LPL, LPO, LRCOL1, LRG1, LRPAP1, LRRC17, LSAMP, LTA, LTBP1, LTBP2, LTBP3, LTBP4, LTF, LUM, LUZP2, LY6D, LY6E, LY6G5B, LY6G5C, LY6G6C, LY6G6D, LY6H, LY6K, LY6L, LY86, LY96, LYG1, LYG2, LYNX1, LYPD1, LYPD2, LYPD3, LYPD4, LYPD5, LYPD6, LYPD6B, LYPD8, LYZ, LYZL1, LYZL2, LYZL4, LYZL6, MAMDC2, MAN2B1, MAN2B2, MANBA, MANF, MARCOL, MASP1, MASP2, MATN1, MATN2, MATN3, MATN4, MBL2, MCFD2, MDGA1, MDGA2, MDK, MEGF6, MELTF, MEPE, MESD, METRN, METRNL, METTL24, METTL9, MFAP2, MFAP4, MFAP5, MFGE8, MGP, MIA, MINPP1, MLN, MMP1, MMP10, MMP11, MMP12, MMP13, MMP17, MMP19, MMP2, MMP20, MMP21, MMP25, MMP26, MMP27, MMP28, MMP3, MMP7, MMP8, MMP9, MMRN1, MMRN2, MPO, MSLN, MSMB, MSMP, MSRB3, MST1, MSTN, MTTP, MUC19, MUC2, MUC20, MUC5AC, MUC5B, MUC6, MUC7, MUCL1, MXRA5, MYDGF, MYOC, MYZAP, MZB1, NAAA, NAGA, NAGLU, NAPSA, NBL1, NCAN, NDNF, NDP, NEGR1, NELL1, NELL2, NENF, NEU1, NGF, NGRN, NHLRC3, NICOL1, NID1, NID2, NMB, NMS, NMU, NODAL, NOG, NOTCH2NLB, NOTUM, NPB, NPC2, NPFF, NPIPB15, NPIPB7, NPNT, NPPA, NPPB, NPPC, NPS, NPTX1, NPTX2, NPVF, NPW, NPY, NRDC, NRN1, NRN1L, NRTN, NT5E, NTF3, NTF4, NTM, NTN1, NTN3, NTN4, NTN5, NTNG1, NTNG2, NTS, NUCB1, NUCB2, NXPE1, NXPE3, NXPE4, NXPH1, NXPH2, NXPH3, NXPH4, NYX, OAF, OBP2A, OBP2B, OC90, ODAM, ODAPH, OGN, OIT3, OLFM1, OLFM2, OLFM3, OLFM4, OLFML1, OLFML2A, OLFML2B, OLFML3, OMD, OMG, OOSP1, OOSP2, OOSP3, OOSP4A, OOSP4B, OPCML, OPRPN, OPTC, ORM1, ORM2, OS9, OSCAR, OSM, OSTN, OTOA, OTOG, OTOGL, OTOL1, OTOR, OTOS, OVCH1, OVCH2, OVGP1, OXNAD1, OXT, P3H1, P3H2, P3H3, P3H4, P4HA1, P4HA2, P4HA3, P4HB, PAEP, PAMR1, PAPLN, PAPPA, PAPPA2, PATE1, PATE2, PATE3, PATE4, PCOLCE, PCOLCE2, PCSK1, PCSK1N, PCSK2, PCSK6, PCSK9, PCYOX1, PCYOX1L, PDGFA, PDGFB, PDGFC, PDGFD, PDGFRL, PDIA2, PDIA3, PDIA4, PDIA5, PDIA6, PDILT, PDYN, PEBP4, PENK, PF4, PF4V1, PGA3, PGA4, PGA5, PGC, PGF, PGLYRP1, PGLYRP2, PGLYRP3, PGLYRP4, PI15, PI16, PI3, PINLYP, PIP, PKDCC, PLA1A, PLA2G10, PLA2G12A, PLA2G12B, PLA2G15, PLA2G1B, PLA2G2A, PLA2G2C, PLA2G2D, PLA2G2E, PLA2G2F, PLA2G3, PLA2G5, PLA2G7, PLAC1, PLAC9, PLAT, PLAU, PLAUR, PLBD1, PLBD2, PLEKHH3, PLET1, PLG, PLGLB2, PLOD1, PLOD2, PLOD3, PLTP, PM20D1, PMCH, PNLIP, PNLIPRP1, PNLIPRP2, PNLIPRP3, PNOC, PODN, PODNL1, POFUT1, POFUT2, POGLUT1, POGLUT2, POGLUT3, POMC, PON1, PON2, PON3, POSTN, PPBP, PPIB, PPT1, PPT2, PPY, PRADC1, PRAP1, PRB1, PRB2, PRB3, PRB4, PRCP, PRDX4, PRELP, PRF1, PRG2, PRG3, PRG4, PRKCSH, PRL, PRLH, PRND, PRNP, PROC, PROK1, PROK2, PROS1, PROZ, PRR27, PRR4, PRSS1, PRSS12, PRSS16, PRSS2, PRSS21, PRSS22, PRSS23, PRSS27, PRSS33, PRSS35, PRSS36, PRSS37, PRSS38, PRSS41, PRSS48, PRSS50, PRSS51, PRSS53, PRSS54, PRSS55, PRSS56, PRSS57, PRSS58, PRTN3, PSAP, PSAPL1, PSCA, PSG1, PSG11, PSG2, PSG3, PSG4, PSG5, PSG6, PSG7, PSG8, PSG9, PSORS1C2, PSPN, PTGDS, PTGS1, PTGS2, PTH, PTH2, PTHLH, PTN, PTX3, PTX4, PXDN, PXDNL, PYY, PZP, QPCT, QRFP, R3HDML, RAET1L, RARRES2, RBP3, RBP4, RCN1, RCN2, RCN3, RECK, REG1A, REG1B, REG3A, REG3G, REG4, RELN, REN, RETN, RETNLB, RETSAT, RGMA, RGMB, RLN1, RLN2, RLN3, RNASE1, RNASE10, RNASE11, RNASE12, RNASE13, RNASE2, RNASE3, RNASE4, RNASE6, RNASE7, RNASE8, RNASE9, RNASET2, RNLS, ROBO4, RS1, RSPO1, RSPO2, RSPO3, RSPO4, RSPRY1, RTBDN, RTN4R, RTN4RL1, RTN4RL2, SAA1, SAA2, SAA4, SBSN, SBSPON, SCG2, SCG3, SCG5, SCGB1A1, SCGB1C1, SCGB1C2, SCGB1D1, SCGB1D2, SCGB1D4, SCGB2A1, SCGB2A2, SCGB2B2, SCGB3A1, SCGB3A2, SCPEP1, SCRG1, SCT, SCUBE1, SCUBE2, SCUBE3, SDF2, SDF2L1, SDF4, SELENOF, SELENOM, SELENON, SELENOP, SEMA3A, SEMA3B, SEMA3C, SEMA3D, SEMA3E, SEMA3F, SEMA3G, SEMA7A, SEMG1, SEMG2, SERPINA1, SERPINA10, SERPINA11, SERPINA12, SERPINA2, SERPINA3, SERPINA4, SERPINA5, SERPINA6, SERPINA7, SERPINA9, SERPINB2, SERPINC1, SERPIND1, SERPINE1, SERPINE2, SERPINE3, SERPINF1, SERPINF2, SERPING1, SERPINH1, SERPINI1, SERPINI2, SFRP1, SFRP2, SFRP4, SFRP5, SFTA2, SFTPA1, SFTPA2, SFTPB, SFTPD, SGSH, SHBG, SHH, SIAE, SIL1, SIRPD, SLIT1, SLIT2, SLIT3, SLPI, SLURP1, SLURP2, SMOC1, SMOC2, SMPD1, SMPDL3A, SMPDL3B, SMR3A, SMR3B, SNED1, SOD3, SOFU1, SOST, SOSTDC1, SOWAHA, SPACA4, SPACA7, SPAG11A, SPAG11B, SPAM1, SPARC, SPARCL1, SPATA20, SPATA6, SPESP1, SPINK1, SPINK13, SPINK14, SPINK2, SPINK4, SPINK5, SPINK6, SPINK7, SPINK8, SPINK9, SPINT1, SPINT3, SPINT4, SPMIP8, SPOCK1, SPOCK2, SPOCK3, SPON1, SPON2, SPP1, SPP2, SPRN, SPX, SRGN, SRL, SRPX, SRPX2, SSC4D, SSC5D, SST, STATH, STC1, STC2, STRC, SULF1, SULF2, SUMF1, SUMF2, SVEP1, SYCN, TAC1, TAC3, TAC4, TAFA1, TAFA2, TAFA3, TAFA4, TAFA5, TCN1, TCN2, TCTN1, TECTA, TECTB, TEX101, TEX46, TF, TFF1, TFF2, TFF3, TFPI, TFPI2, TG, TGFB1, TGFB2, TGFB3, TGFBI, THBS1, THBS2, THBS3, THBS4, THEM6, THPO, THSD4, THSD8, THY1, TIMP1, TIMP2, TIMP3, TIMP4, TINAGL1, TLL1, TLL2, TMT1A, TMT1B, TNC, TNFAIP6, TNFRSF10C, TNFRSF11B, TNFRSF6B, TNN, TNR, TNS4, TNXB, TOR1A, TOR1B, TOR2A, TOR3A, TPP1, TPSAB1, TPSB2, TPSD1, TREH, TREML4, TRH, TSHB, TSKU, TSLP, TSPEAR, TTR, TWSG1, TXNDC12, TXNDC16, TXNDC5, UCMA, UCN, UCN2, UCN3, UGGT1, UGGT2, ULBP1, ULBP2, ULBP3, UMOD, UTS2, UTS2B, VCAN, VEGFA, VEGFB, VEGFC, VEGFD, VGF, VIP, VIT, VMO1, VNN1, VNN2, VPREB1, VPREB3, VSTM2A, VSTM2L, VTN, VWA1, VWA2, VWA3A, VWA5B1, VWA7, VWC2, VWC2L, VWCE, VWDE, VWF, WFDC1, WFDC10A, WFDC10B, WFDC11, WFDC12, WFDC13, WFDC2, WFDC3, WFDC5, WFDC6, WFDC8, WFDC9, WFIKKN1, WFIKKN2, WIF1, WNT1, WNT10A, WNT10B, WNT11, WNT16, WNT2, WNT3, WNT3A, WNT4, WNT5A, WNT5B, WNT6, WNT7A, WNT7B, WNT8A, WNT8B, WNT9A, WNT9B, XCL1, XCL2, XPNPEP2, ZG16, ZG16B, ZPBP, ZPBP2
